Paper: PMC12841713
Source: Rummagene, which extracts columns of genes from supplementary tables. Genes are given as human symbols even where the study used another organism, and not in the table's order.

Column: jcm-15-00556.nxml-Table_2-Chemokine
Genes (13): CCL17, CCL2, CCL20, CCL22, CCL5, CXCL1, CXCL10, CXCL11, CXCL12, CXCL2, CXCL3, CXCL8, CXCL9

Column: jcm-15-00556.nxml-Table_2-Other_Names_Human
Genes (8): CCL17, CCL2, CCL5, CXCL10, CXCL11, CXCL2, CXCL3, CXCL9
